Gene lists read by software from the paper's tables and supplementary files (Rummagene). Names were converted to human gene symbols, whatever the organism studied; row order is not kept.

Genes (17): ERBB4, GFRA1, SAT1, IL6, GRIK1, DDIT4, GRM4, BRPF1, SIRT1, NOTCH1, WNT2, NCOA1, SLC17A7, IRF2, ZDHHC21, DCC, VEGFA
Column: fphar-14-1129186.nxml--Targeted_gene
Caption: levels and identity of their downstream target genes and protein products (As shown in **Table 1**)  Summary of researches on the changes in the levels of microRNAs and their target genes in MDD patientsZDHHC21VEGFATrkB-T1Tumor Necrosis Factor-α(TNF-α)UpERBB4DownDDIT4DCCSAT1GRIA3, GRIA4, NR3C1GRM4NCOA1GFRA1DVL1, LEF1, WNT5bGRIK1Urocortin 1 (Ucn1)Htr1a, Slc6A4IL-6NOTCH1ERK1/221 Inflammatory ProteinsSLC17A7iNOS, CortisolWNT2IRF2BRPF1SIRT1

Paper: PMC10090555
